Paper: PMC11807073 (part 1 of 2)
Source: Rummagene, which extracts columns of genes from supplementary tables. Genes are given as human symbols even where the study used another organism, and not in the table's order.

Column: 11033_2025_10311_MOESM1_ESM.xlsx-s1-Table_S1_Differential_genes_were_obtained_by_analysis_of_differences_between_AD_and_control_samples_related_to_Figure1D
Genes (2125): FAHD1, CLPTM1, GALNT15, FAM216A, GABRA1, USP53, ATP8A2, SFRP2, NDUFAF1, SLC22A5, SASH1, AP2S1, KLRD1, MRPL55, FBXO16, UMPS, OR52D1, POLH, PTPRN, PRICKLE1, OTUB1, POGLUT3, KRT74, CCHCR1, WDR64, CHCHD6, DIPK2B, TANGO2, SLC39A11, MBOAT7, PCMT1, GLS2, PDGFRB, GPAM, PCTP, H3C12, UBQLN1, C6orf136, SDC4, IQSEC2, DNAJC6, PPP2R5B, RAD9B, TEX264, FANCE, TUBA1B, CYP46A1, BMI1, CNNM3, SEC11A, GTF2F1, ST8SIA5, WDR47, ECH1, AK3, LRP6, RPH3A, GRK6, APOL4, ZDHHC12, ZC3H3, CS, MEGF10, PTHLH, BEX5, USP1, TMPRSS2, CHGA, MRGPRX2, ENO2, MYO16, KCNV1, DPY19L4, STEAP2, FBXW7, C14orf119, ADGRF3, DIAPH3, WDR18, FAM170A, MTX2, COL21A1, RTN3, SLC39A4, GFUS, SH3BGRL2, FKRP, GGT6, EXPH5, EIF5A, AK5, HSPA13, WDR86, KLF6, PRMT7, MRPS23, STEAP3, RNF39, LRIG1, ORAI3, C19orf53, EPS8, MAP7D1, PODXL2, MECR, RASEF, CAP2, CPLX2, MAPK11, MANBAL, TMTC2, NECAB2, CLCA4, RASL11A, MSN, YIPF3, AGPAT1, KCTD13, TRNT1, TRAM1, RIGI, C1orf216, KIF3C, PLEKHO2, WWC2, SMAD1, SLC60A1, FOXN3, NFKBIA, DHX57, PPFIA1, IL6ST, METTL9, KLHL5, CACNG2, NSG1, CPNE7, ACTA2, DACH2, NDUFAF4, ZNRD2, PNMA8A, LRRC73, CALY, NTAN1, RNF130, C3orf18, DNAJC11, GRAMD2B, NIBAN2, TLR4, PCSK1, GPX3, ACHE, RAB30, NDFIP1, C17orf58, SORBS1, HSP90AB1, NDUFS6, RNF19A, TUBB4A, N4BP2, ARHGDIA, PLXDC2, LAGE3, RNASE4, B4GALT7, IL16, GUK1, MRPL11, BCKDK, TUBA4A, OGFRL1, HSD3B2, AGAP2, FLVCR2, TNFAIP6, CORO2B, CCDC68, PELI2, ZNF217, ENPP1, DPP3, PSD2, BMP10, ERBB2, SCYL1, PARP9, KCND1, ZNF784, NAA38, PUSL1, SLC7A2, PAM, ARFIP2, PHACTR4, GJA1, EMP1, PDE1C, TRAK1, PHKG1, EGFL7, FKBP8, EAF2, PINK1, P4HTM, FAM174B, VPS33B, RPL15, YDJC, EPDR1, MKKS, PNKD, PSMD1, PAK1, STAT4, COPG1, TSPYL1, COQ4, PIP4K2C, IL7, PLP1, TRIM9, GDAP1, FDX2, CACNA1B, COX7A1, SPTA1, B3GNT4, BDKRB1, RGS7, TMEM145, BCAR3, CRNKL1, PCMTD2, C5AR1, MTHFD1, ATP6V1G2, HINT1, TIMM23, STARD7, LIFR, PRDX6, GET3, UCHL1, FAM91A1, DNAH9, TNNT1, DDN, GCK, COX6B1, COL24A1, ADAM11, IQGAP1, MRPS2, MRPS35, NOC4L, OAZ3, NUP93, RFX2, RNASEK, NHLRC2, EBNA1BP2, NPDC1, NSUN6, SCN2A, DRG2, TMEM178A, UTRN, MRPL41, FBXL3, PLPP7, REEP2, FBXL14, POU3F2, ATP5PF, EXTL1, SRM, ANO3, SEC61A2, ZNF184, ZCCHC17, DAAM2, B3GNT5, ALG9, FBXO11, HMGA1, PTPRN2, DLEC1, PUS1, ECSIT, PITPNC1, TCEANC2, ACSBG2, KCNAB2, SYPL1, PPM1E, ART1, C1QTNF4, ATL1, MTFMT, YARS1, MYO5A, ARL15, IQCK, MYEOV, SMAP2, ENAH, GNRH1, BTG1, BBLN, SUPT4H1, SUCLA2, AEBP1, HSD17B7, MRM3, FNBP1, TMEM161A, MYL6B, MAP3K5, GLIS3, CLEC2D, UNC79, TCN1, TJP2, RSPO2, STAG1, UGT8, ADRB2, LRRC47, GIPC3, RNF186, DPP7, EIF4H, TMEM266, FAR2, SERTM1, NEK3, UBE2D2, SLC45A2, GLT1D1, NSG2, RIPOR3, HOMEZ, SLC17A6, TRIM59, ECM2, PRRX1, PKM, GPI, HCN1, CDK2AP1, DDX10, SH3GLB2, FAM181B, APEH, DVL1, ME3, TYRO3, UBE2N, NDUFA13, MYCBP2, INA, PREP, ATF7IP, BRSK1, ERAP1, CGREF1, PPM1J, CFI, TMEM222, PIN1, SNCB, DCTN1, QPCT, CORO2A, CCT7, ADAMTS20, ITSN2, STAU2, TRIM36, CDK7, BAIAP2, B2M, ENTR1, HSPBP1, SKP1, PSMB4, PCM1, ALDOA, SOX9, MEA1, BHLHE41, KLF3, GALNT16, HCN2, ELF1, ZNF213, TFPT, TRIM4, MKLN1, RHOU, FIG4, TBC1D21, NKX2-1, OTOR, NRG3, LIN37, CD44, ADGRB1, STAT5B, CACNG3, TAGLN3, LCE1E, SYN2, UEVLD, MATN2, GPR22, PA2G4, CEND1, SNRNP25, KLHL24, SOS2, ST6GALNAC2, KRTAP17-1, APOF, RTN4RL1, VEPH1, LZIC, COPE, ACOT7, SOD1, SLC35F2, NDUFV1, CBLN4, EGFR, FOXO1, ARMC9, IFNGR1, LY6E, CBLL2, ACTN1, CHD4, BCKDHA, SLC13A2, TRIM17, NCAPH2, ADGRL1, APLNR, PHETA2, PSG11, ASNS, KCMF1, NTPCR, CPT1C, IGFBPL1, KIR2DL5A, CD80, CRYM, RBFOX1, RRM2, ATP6V0B, GAP43, OLFM4, KLC2, TNFAIP3, RFX4, A2M, MRPS9, PSMB6, TMOD2, G6PD, ACAP2, GABARAPL1, HAS1, FAM107A, TUSC2, BTBD2, POR, OGDHL, PDCD2L, LARGE2, MLIP, SNAP91, HSPB9, SYNGR3, FAM111A, ATP5MJ, FADS3, GCAT, LCMT1, TMED10, EPHA4, NUFIP1, BEX3, KLF4, THY1, RFXAP, CMAS, TNFAIP8, GLIS1, ERI3, ACTR10, SLAIN1, SPMIP3, MARK4, SCUBE3, PRMT8, ITFG1, RNF181, PFN2, PON3, WDR49, PPME1, DHRS11, LRFN5, KIR3DL3, SHPK, GAD1, GLTP, ZNF579, ANKRD40, ANP32B, FLI1, IFI44, STAG2, TFCP2L1, HIP1R, PRUNE2, R3HDM1, THAP7, CORO6, UQCRC2, DOCK10, LIMK1, SNU13, DDT, BAG6, SOSTDC1, ARMCX5, GAPT, SUSD4, GIMAP7, LRP4, NKTR, SCO2, TMUB2, RITA1, PCDHGA4, RASSF8, C1QTNF6, COL1A1, CSE1L, GRIPAP1, ANG, COX8A, PEX11B, OPN3, C8G, FHOD3, RFTN2, HEATR9, SYNC, GSKIP, LYPD5, PELI1, POLR3A, HABP4, BRWD3, FCGR2B, CHST2, AXIN2, ZNF22, CASP1, ANXA6, TGIF2, ZNF816, PPP1CA, ABHD8, BRINP2, CACNB3, NRGN, REG3G, HSPA2, TPD52, TNC, NPNT, KRTAP8-1, PSMC4, ARHGEF9, MKRN1, STMN3, ZNF382, SYT3, RAMP3, GMPPA, SLC2A6, PGAM1, PREPL, EPB41L3, CYC1, PFDN4, MEF2C, MAN2A1, CHN1, IDH3B, CDS1, BTBD7, OXR1, LIX1L, TPPP, PACSIN1, PPFIA4, RAPGEFL1, INHBC, WSB2, PLA2G3, OR2S2, MICOS13, RAP1GDS1, TRIP11, SLC25A6, TPR, FOXN2, CTCF, RUNDC3A, EFCAB14, ROBO2, SERPINI2, OPTN, ATP11C, CACNA1D, TIMM10, SCN1B, LBHD1, JAM2, CEP63, USE1, PI16, DBI, IRAK1BP1, DAOA, PMPCA, CCDC24, NR1H3, LYPD3, ZHX3, TSC22D4, DCBLD1, PRSS2, LRRC2, BNIP2, RIT2, GORASP1, TIMM29, CFAP300, SELP, TTI1, RNMT, RCAN2, PARD6B, DHPS, LPP, KARS1, HOMER3, ATP6V0C, SNAP47, ZNF83, ACACB, TTC31, SHMT1, KPNA1, LILRA5, ATP6V0E2, SPHKAP, SAMSN1, ASXL2, DDX41, TEAD1, RPL26L1, DIPK1A, PTGES2, DPH2, FSD1, PLCXD1, HARS1, ZNF607, SYNE3, LTBP1, SEMA4F, ABHD14A, KLHL42, ZNF491, LELP1, ELAC2, WARS1, CLTB, NT5M, CDIPT, CTBS, ERBIN, CYFIP2, CDC42BPA, KLHL41, HSD17B2, ANTKMT, CD84, PLEKHG5, IL6R, DZIP3, TXN, ACTL6B, CXCR4, REEP6, ZZZ3, GPAA1, GPC1, ZNF107, LNX1, IGFL1, PGAP4, BACH2, FGF2, SMPD2, CLSTN1, PFDN1, LINGO2, MSRB3, BTBD10, LSM4, ODAM, CTDSP2, APOO, WDR19, ABCC4, CCDC50, RAB6B, POLR3D, PANK4, SLC6A14, SAC3D1, SCG3, PCYOX1L, AMER3, MIEN1, BBX, DEPDC7, SLC15A4, RAB31, ARC, POFUT4, AHNAK, UFC1, FERMT2, AMOT, GOLGA4, NRXN3, CCDC9B, RALGDS, A1CF, RUVBL2, CDH17, SLC39A12, TSPYL2, RPS3, SNX31, ZC3H7A, LYSMD4, YJEFN3, FTCD, REV3L, NAPA, TUBG2, CMTM3, ZSCAN29, TTC9B, NDUFS7, CALCOCO2, LAMTOR2, FNTA, SPEN, UBE2S, TUFM, BCAS3, ATP6V1E1, SRPRA, CPLX1, NRSN1, PMAIP1, EDAR, ANKDD1A, MIF, ZNF507, DPM2, RANBP10, CRTAP, PPP3R1, GABRA4, PPP1R7, CD48, SPTBN4, DNM1, OLA1, ICA1, ESCO1, SPCS1, TRIM13, CD2BP2, USP11, ACTR1A, HLX, RTN1, RNF123, TUBA1A, SLC27A5, ENTPD2, LPAR4, ITGA6, AGO2, TMEM47, FADS2, SP100, XK, KCNH3, S100A10, SBF2, PARP4, GSTA4, KMT2C, MICU1, CPM, CLTA, TENT2, PIK3AP1, LYRM1, RASGRF1, SHLD2, BEX1, TRMT10C, ADCK5, TES, KPNA6, ZNF621, DYNLT1, BNIP3, RICTOR, ZNF24, TUBB4B, ZNF345, NHP2, IRF1, LRAT, RIF1, GALNT4, PRXL2B, MPP1, PCDHB4, CARTPT, TTC32, CHRM1, ZNF460, RTP4, CTSA, ENDOG, KLHL20, PRRC1, P2RY10, TRAPPC12, HPRT1, PLXNB1, ZHX1, TRMT1, CAPZB, CUTA, CLMN, PPM1F, CDK10, ZKSCAN8, F12, PIGZ, NFKBIZ, RAC1, DENND5A, PITPNA, DPYSL3, ZNF574, SYP, MEFV, SCARB2, TUT7, SPPL2A, GNB5, ZBTB5, SDR16C5, TOB2, DDIT4L, STMN2, HPCA, LAMA4, CELSR2, ARHGEF40, CBFB, PI4K2B, ZNF438, FAM86B1, GAS2, PIEZO2, MICAL2, HYLS1, VPS11, PSMC5, ATP1A2, ZBTB20, VDAC1, PTBP3, IPO4, WASF2, PGPEP1, PALLD, ZNF462, SCD5, GALNTL5, INPP5D, SHMT2, SYF2, SHF, PORCN, DPY30, TGFBR3, RNF128, CHD7, CUEDC2, DGAT2, HOXB7, BHMT2, SALL2, ISCU, SLC25A11, RBM17, MDH2, SYCP2, VPS13C, ZNF408, NAT14, GPR19, SALL1, AP2A2, SNX5, QRICH2, FKBP11, ZNF395, SST, BAX, NPL, YWHAG, GRB2, LRWD1, PELP1, GJC1, PRR3, ATP13A2, SMC3, LEF1, TOLLIP, EEIG2, WWTR1, MRPL4, TRIM35, VPS52, LRG1, PPP2R2D, LRFN4, DICER1, MOAP1, ARHGAP25, KCNJ9, GOT1, SPATS2, TBC1D2B, PCF11, VIM, IRAK2, GRIN1, ACBD3, MYOF, FAAH, TAFA5, MRPL17, BRAP, RPS6KL1, CCDC112, MAML2, SAP30, DMTN, CP, ASS1, NDUFS8, YAP1, CCDC14, COX6A1, TOP6BL, AAK1, BOLA3, PTPN3, MYEF2, CEP350, CHAC1, MRPL24, EHD3, WFDC3, NDUFA7, RIMKLA, GNG3, SURF2, ASB14, PTPRT, MAST1, ATAD5, HYAL3, NT5C3B, WNT7A, CKAP5, TARBP1, RAB15, LRRTM1, PFKM, CFL1, NQO2, TBX10, XKR4, ZCCHC24, YWHAB, HTR2A, YWHAE, KCNK12, NECAB1, FOXD2, NUDC, MRPL14, TOR4A, RBM22, MSX2, IFT122, STON2, TCEAL3, SLC35F3, VPS51, ZNF329, CDKN2AIP, OPA3, SGTB, ARSD, VPS39, FXYD7, KLF2, TAMALIN, SSTR1, HAVCR1, ZNF57, SH2D1A, PCSK1N, C19orf12, AFF4, ELOB, MPHOSPH6, ATPAF1, PDZD11, EOMES, COMMD9, SNTB1, CACNA1A, CDK5, ASB13, TMEM35A, TRIM28, NTRK3, AASDH, IMP4, GLI2, CITED1, PON2, GSS, SLC25A4, IL12A, ID3, MAP1S, ATP5F1A, OR5K1, AP4S1, TFPI, AP3S1, CIAO1, LANCL2, ARHGEF26, HECTD3, MXD4, SLAMF6, PANX2, POP7, PHEX, VIPR2, ZEB2, SLC25A32, LDB2, SYCP3, RBM4B, CYP7B1, TMEM184C, FHL2, RO60, SERPINF1, BPHL, LPAR1, ITGB5, SAXO6, ELN, SNX32, HNMT, ATP1A1, SLC40A1, LDOC1, CPQ, OPN5, TMEM163, AMPH, GCHFR, ZNF91, SGPL1, COXFA4, RAB11FIP4, SMYD5, GBP3, SNRPD2, NUP107, CTPS1, AGK, ITGB8, AP3B2, PPFIA3, S100B, ABCG4, STYK1, SVOP, NEGR1, RNF175, ATP5F1D, ALDOC, COPS3, NUCKS1, LDHA, SIGLEC6, TRUB2, CCDC184, RIPOR1, ANAPC15, PCSK2, PTTG1IP, KIF17, UPK1A, PRAC1, ZNF593, HMOX2, IGF2BP3, COG6, RETREG2, CHRAC1, CYP20A1, IKZF2, ANO6, SNX10, ZNF653, PXN, DRAP1, SMAP1, FAT4, NDRG4, SHISA2, SMAD5, GOT2, TAFA2, TIMM17A, SIN3B, DPP6, CPNE5, UQCC1, PSMD14, TBCC, TMEM205, COQ3, ADCYAP1R1, B4GALT6, GSG1, RIC8A, LRRC52, CCDC92, KRTAP5-2, TESK1, AVEN, NISCH, ATP5MF, ANKRD42, UBR3, CHCHD10, CERS1, SLC26A8, BEGAIN, MTTP, ALAS1, ELAVL4, CISD1, CA10, MXI1, C10orf62, SPTLC2, RPS6, CMC2, DCXR, TMEM97, MPND, PRRT1, IQUB, RPS6KA5, SPAG4, LUZP4, IDH3G, FSTL1, ATOX1, LRIG3, LIN28B, MTUS1, SLC12A6, ZNF48, IFT88, SHISA5, ACO2, TOMM70, SYT5, FIBIN, HYOU1, CA2, ACTR6, RGS7BP, THBS3, TMPRSS5, BABAM2, SOCS6, PRC1, SMC5, CISD2, RGS6, PI4KA, YBX2, NEDD1, PBXIP1, YPEL5, MTFP1, MRPS24, PLEKHG1, TRIAP1, MRPL9, ZFX, WDR74, NAGPA, SDR9C7, THUMPD2, MAL2, EIF2S1, LINGO1, NCF2, RUSC2, AHCYL1, BARX2, CKLF, GLRB, DNHD1, SLC12A5, TTC1, CD109, SEZ6L2, MAP1B, UBL7, LIN7B, PADI2, ACD, EP300, CA5A, FAM219A, ARB2A, KCNJ6, CDC26, AARS2, TMEM123, VWA3B, CCN6, PRKD3, PRXL2C, STXBP1, ALKBH6, EIF3K, DDR2, ALOX15B, SHD, EIF2B1, PTOV1, ACACA, GPATCH2L, SV2A, LMBRD1, DNAJC24, A2ML1, SPATA7, SF3B5, RELL2, ATP6V1A, FGF9, MLF2, SIDT1, NEK7, TCERG1L, RTBDN, UBE2G1, TFAP2C, CALHM5, RAB3C, PARD6A, ANKRD39, ANKRD13A, ATP5MK, ARHGAP12, SLC32A1, FAIM2, OSBPL11, ABCF2, GABRD, CHGB, HYI, SYT4, TRIOBP, WASF1, PRSS3, HDAC7, GPD1L, MTCH1, ZNF268, CNOT10, MICU3, DUSP1, SNAP25, TJP1, ABCA8, MAP4K4, PARP6, DHDH, PYROXD1, MPP2, TRIM38, ACKR3, RAB3IL1, SHFL, ZDHHC16, ZNF678, TNFRSF1A, PHYHD1, DYNLT3, ATP5IF1, MAP3K20, ATRNL1, RDX, TMEM127, CMTM7, CAPN2, TGFBR1, FER, OLFM1, CD2AP, COX5B, PRRG1, SNCG, TAOK1, SACS, LRRC75A, RAB4B, GPR158, TUBB1, POLR2K, FOS, VPS28, NEFH, NEMP1, RASSF7, MID1IP1, DNMT3B, DNAJC12, HS1BP3, NEFL, KCTD7, FLVCR1, TMEM200A, RNF24, RAB3B, NEO1, ATP2B3, AGO3, BMPR1B, YWHAZ, ADAMTSL3, LIMA1, PARP14, ADGRE2, CENPI, SFRP1, NAT9, STAR, INKA2, HTT, DYNLRB1, GRM7, REEP1, RREB1, SLC41A3, ACLY, TDRD1, VSX1, NELL1, DAGLA, SLC16A14, BYSL, MAGEE1, NECAB3, ARSA, ZFP36L1, HSPB3, SCN3A, MPL, KRT2, NDUFA12, ZKSCAN3, APBA2, ENPP5, PARP8, MKRN3, AP3S2, OR1I1, RUSC1, ANKS1B, KIF13B, TERF2IP, SLC16A9, RBP4, CNOT4, TM4SF20, TMEM69, POLR2C, SLA, GPSM2, QKI, PDE2A, TNIK, ABAT, SERPINI1, C21orf91, C1orf87, MAP6, ZNF641, ANXA1, ATP5F1C, USP16, SCN2B, CFAP70, THEM6, BCOR, WNT5B, CD69, TCEA2, GP5, DNAJC3, VSNL1, GDAP1L1, ATF5, FN1, GARIN5A, PRIMPOL, CCDC124, AMER2, SF3B2, NDUFB11, MPV17, ATP1B1, TMEM39A, MORN4, PNMA1, CFLAR, CYP4F3, STXBP3, EID2, SSR4, HP, ATP6V1F, RUSF1, EVI2B, LSM7, RIN2, FNDC4, ABCC8, SRP19, CFAP47, RNF126, MRPL54, FXYD6, SRD5A1, CREG2, VCAN, C6orf163, FNIP1, DHCR24, SLCO1A2, STK32C, CAMKK2, UQCRQ, CHID1, SPATA2, TBL1X, PSMG2, ZNF407, PSG2, AMT, STAT5A, SLC25A46, NAV2, MRPL27, C8B, MAGEA12, EIF3G, ELF2, ANKRD9, PLD3, PLCE1, GPM6B, ANO10, B4GALNT1, ATCAY, ZNF423, TAF8, MON1A, SUB1, PLEKHH2, WDR46, APOM, ALDH9A1, DCPS, TRIM65, BDP1, FGF12, MEN1, RESF1, PJA1, MED13L, L1CAM, TMEM38A, RBM14, MRPL36, MVB12A, VCPIP1, MAPRE1, SREK1, SYN1, KCNJ15, GHITM, NDUFA11, PYCR3, NDUFB5, EFHD1, WDR54, AMOTL2, IL5RA, TTC21B, DGKZ, MFSD12, MCOLN1, IARS1, PPEF1, TMEM144, PSMD8, DNAJC8, BCL2A1, SP140, GNA13, TRIM6, NCDN, IFI16, ATP5MC1, CDC14A, LAMA2, STK3, MRE11, PDLIM5, BCAS2, PFDN2, UBLCP1, ANAPC13, SP2, TBPL1, PFDN6, CHD5, SPATA6, MYO5C, CASP6, WIF1, LMO3, POLDIP2, EEF1A2, MCM7, BMP15, CHST6, FABP3, MAEL, ASB3, ANGPT1, TMSB10, GTF3A, ATP6V0D1, NDUFA3, PDHB, CAPS, ITM2A, MCAT, ARL9, RPGRIP1, NUP42, TAF15, RASGRP3, LDLRAP1, BACC1, CDC37, ARID2, RBM47, MAP3K12, C18orf54, TSPYL4, CDC34, ZPBP, MRPL2, TMEM59L, PLAAT4, CIMIP5, PARD3, EEF2, BRSK2, FLAD1, SLC38A7, HTATSF1, SLC17A7, NMRAL1, LMO4, PCDH8, TRAF3IP2, TAFA1, HSF4, PDE5A, H2AC6, VSTM2L, KLHL6, RASD2, CSF2RB, UNC5D, GFAP, PPP4R1, PEMT, RHCG, GAB1, MPG, AP2M1, CRKL, NKIRAS1, BLVRB, STK33, RTTN, SCN3B, SH3BGRL3, VNN2, SH3GL2, LATS2, GABRG2, MAGED2, MYG1, EMC9, FMO3, GNG12, COX7B, STK4, SLC39A10, CORO1A, PIERCE1, SENP8, NME7, CHAF1B, ZBTB48, MRTO4, PRRG4, MRPL12, GLG1, TINF2, DOCK3, CRB2, CDRT15, OSBPL9, ADD3, MLLT11, UQCRC1, BARX1, IFNLR1, TCF25, SGK1, ZNF512B, NUDT2, CYP4X1, FAM114A1, FIBP, GNB2, STX1B, DBNDD1, CTBP1, ZNF471, CANT1, GOLIM4, WNT10B, BDH2, RARB, WASHC4, ZFHX4, ATP1A3, FKBP2, NPLOC4, MAOB, MAP7D2, CPA3, TPGS2, GFRA2, ST6GALNAC5, COMTD1, CHCHD2, DTX3L, CACNB1, ARRDC4, CGGBP1, RABAC1, DOLK, EIF2AK1, VCAM1, TM2D2, SATB1, DCTN3, STUB1, FTHL17, TPRG1L, MSRA, CEP112, NARS1, BOC, GM2A, CDC123, FAM241B, RBM41, LDLRAD3, ZZEF1, FBXO44, SV2B, TMEM63C, MLC1, SCG5, CUEDC1, PARK7, CTIF, SF3B1, CHRNB2, ZHX2, CGNL1, KRT77, FBXL15, SCN4A, ERMN, USP40, HK1, CXorf38, DENND2D, LY6H, LPIN1, ARPC5L, DUSP26, IFI44L, DDA1, GABBR2, ELOVL4, SPTBN2, NADK2, PNISR, RAB27A, ADAM23, CA11, BAZ1A, ZSCAN9, ARID4B, ANTXR2, MAD1L1, ZNHIT6, DRC4, GPRC5B, CD2, KIFC2, FMO2, ECHS1, NRSN2, CDC42EP4, CABP1, UBTD2, HECTD1, GPX4, ZGRF1, ACSF3, GABPA, RDH12, EMP2, NEFM, HGS, TCEA3, GRINA, RPL36, ARHGAP15, SLITRK1, GRPEL1, SNCA, BSCL2, CPSF1, GPRASP2, CNTRL, ABCA3, PREX1, SARS2, TRPM7, CFAP126, LARP7, KIFAP3, SEC22C, ADAR, ARHGAP5, PRKCH, COPZ1, SLC34A3, VLDLR, TNS3, B3GAT3, CCNB1, RNF111, RHOT2, IP6K1, MRPS18A, PPIH, TIGD3, TXNIP, CYB561, TACC1, CMYA5, UACA, WDR90, IGFBP5, DNALI1, DNAJC5, MTCL1, TJAP1, SSPN, SLC27A4, DPM3, VPS4A, PTDSS1, SLC25A23, PIGQ, TLN2, ROGDI, MRPL37, ZNF821, ZBTB43, NEUROD6, SPRYD3, APCS, HJV, CHD9, ZNF704, SYT13, OPCML, CEP170B, LIPA, OSBPL2, WDR24, CAMTA2, F13A1, MAP4K5, POPDC3, PPP2CA, SLIRP, OSTF1, FBXW10B, TCEAL4, EFNA1, KIF2C, ABLIM1, DUSP2, CDH22, COLEC12, LRRC4, CACNA2D3, FBXL2, OLFM3, GPRC5A, LRPAP1, CREBRF, CMTM6, SLC35B1, B3GALNT2, ACER3, S1PR3, SLC6A9, COPS6, COX7A2, ZC3H11A, PEX19, TSPAN13, HCFC1R1, IFNG, AGMAT, CYP4B1, CNKSR2, NHS, CLPP, DPYS, NDUFAF2, PRKCG, MAPRE3, NICN1, CRELD1, TBCB, SLIT3, EIF5A2, PSMA5, ZNF385B, SCAF11, CASC3, SELENOM, TSPAN5, SMARCC1, ENTPD6, SLC31A2, FBXO32, COPS8, MAP1LC3A, APOBEC4, ZMIZ1, RAB3A, OAZ1, PIP5K1C, RUVBL1, NTMT1, RNF150, TSPAN6, DNAJA2, VGF, ARRDC1, DUS1L, VEZF1, FYN, ZNF584, MZF1, TTC9C, GDAP2, CNOT7, GZMK, TBL3, ANTXR1, SPAG9, ISOC2, UBE2T, C11orf52, ELOVL6, QTGAL, SEH1L, AFG1L, CXCL6, PTPRR, PMP2, NOTCH2, SOWAHC, RECQL4, HACE1, DTNA, FAM107B, C12orf43, LCLAT1, SLC35D2, ARF3, ANLN, PSMB3, SLC4A3, CAPRIN2, BAGE, DCTPP1, UTP4, NAP1L5, KCNF1, ADGRA3, ARL8B, NDUFA5, SLC9A6, NACC1, FCMR, DLK2, COL1A2, PLPP3, RNF135, TPP2, RALYL, SLC44A1, CFAP107, NPAP1, ARL6, FHL5, DOCK5, ADCK2, TRAPPC1, WNT2, CAMK1G, FAM89B, RNF213, MRPL15, ITPR2, TCEAL2, KAT6A, FARSA, TGFBR2, VAPB, DOC2A, LYST, PARD3B, NAP1L2, SGPP2, ATP13A1, CEP104, HAGH, GABRB2, BAD, CAPNS1, ICAM5, CSRNP2, TMEM147, ATG101, GOLT1A, NARF, AP3M2, DMAC2, ARHGAP17, HSPB8, SUMO1, BBOX1, ID4, RYBP, MX2, ZC3HAV1, STX2, FAM167A, PGAM5, VAMP1, SWT1, NDUFA9, RHBDF1, POLR2L, STK11IP, DPY19L2, CARD6, POLR2I, ATP5F1B, DMAP1, LOXL4, CHD1, MRPS15, RFX3, POLB, KCNC1, DSC2, NUTF2, TMEM151A, SLC67A1, NOTCH1, CYP8B1, ITPKB, AMBP, CDKN2D, LAMP5, NDUFA8, IER2, CNTNAP1, IVNS1ABP, NASP, LYZ, OGN, RPP40, ARHGAP45, SCN8A, PLSCR4, ITPKA, PIMREG, KRCC1, NRN1, PDZD7, EDF1, BLID, ZFP69B, MTCH2, HBP1, MTURN, DISC1, CALN1, NFKB1, BMERB1, MYO6, CEACAM21, SETX

Column: 11033_2025_10311_MOESM1_ESM.xlsx-s2-Table_S2_Differential_genes_related_to_AK5
Genes (1160): ATP11C, CDK2AP1, BEX3, GABARAPL1, EPDR1, FMO2, RALYL, TMEM59L, RTN3, CHCHD6, TMEM266, CDC42EP4, TJP1, YDJC, CGNL1, EEF1A2, STAU2, PRRG1, RNF213, AMER2, KIF3C, KCNF1, SLC16A14, CTDSP2, ZNF395, FAM241B, SYF2, MTHFD1, GLRB, TMEM178A, GET3, BBOX1, TMPRSS5, EGFR, NFKBIA, CCDC112, NEDD1, ELF1, NDUFAF4, RNASEK, GOLIM4, CAPNS1, PSMB6, POLR2C, SLAIN1, DDT, MYG1, CYFIP2, DDX41, CITED1, PCSK2, YARS1, ZNF621, ATG101, STEAP2, NASP, CACNG2, SOS2, BEX5, ANO3, GLIS3, FAM107A, CHD5, GOT1, DMTN, MLLT11, CUEDC2, PGAP4, EHD3, PXN, AAK1, SLC2A6, IVNS1ABP, CDK7, SCYL1, TMEM200A, NPL, ENO2, FBXO32, BSCL2, PPME1, OGFRL1, TTC31, YWHAZ, RTTN, NKTR, GOLT1A, CPM, LRP4, SLIT3, ATP5F1B, ZNF48, BEX1, BPHL, DNAJC5, OLFM3, LPAR1, RAB27A, PARP9, GABRG2, MDH2, PPP2R2D, RSPO2, PALLD, EEIG2, PDGFRB, ABCF2, QKI, ELN, RASEF, PRSS2, MPHOSPH6, MTCH1, BBLN, SNTB1, SERTM1, RFTN2, ZNF507, UBE2S, KPNA1, TPD52, BTBD10, TTC1, NEFM, ALDH9A1, CAMTA2, CFAP107, FAIM2, ARHGEF40, ATCAY, FAM114A1, ATP5F1C, ATP5F1A, ABCA3, YWHAG, PPP1R7, KIF17, RASGRP3, PARD3B, SLCO1A2, PCMT1, LAGE3, DCTN1, ZHX3, CCDC9B, SCG3, GPM6B, SLC35B1, BLID, NDUFA3, PDE1C, BOC, AMPH, PLEKHO2, TFPT, CSE1L, CERS1, NEK3, HSPBP1, ASXL2, CAPN2, TAFA1, POGLUT3, SPEN, DOCK5, INA, PI16, ANTXR2, CLCA4, DMAP1, R3HDM1, SLC44A1, SLC40A1, TAFA2, CCDC68, NDUFA11, ST8SIA5, NHP2, ACLY, PRXL2B, NDRG4, DHPS, TMED10, STYK1, TMEM163, MLF2, GPAA1, CACNB3, ZNF382, CCT7, COX5B, MRPS2, SAP30, TIMM17A, MTURN, ECSIT, TM2D2, KLHL5, TOB2, TSPYL1, CFAP70, ZNHIT6, NCDN, LPP, ADD3, ACTN1, CDKN2D, PPFIA1, NUDC, DAGLA, ST6GALNAC5, RNF175, S1PR3, CACNA2D3, BACH2, RTN4RL1, CALN1, UBR3, STAT5A, YJEFN3, GNG3, YWHAB, PARP6, ZFHX4, SYN2, KAT6A, DNHD1, MOAP1, UQCC1, ATP8A2, ZBTB20, MID1IP1, GRM7, ENTR1, SCN2B, APBA2, ID4, CACNG3, PIN1, GRB2, LRP6, CTBS, ARL8B, RNF150, CHCHD10, EXPH5, PHYHD1, UGT8, ITPKB, MTX2, PREPL, PSMD14, NFKBIZ, INPP5D, SBF2, ATL1, IQCK, ZHX2, ECHS1, AP2M1, AGO2, STMN3, C17orf58, ENTPD6, RIN2, SPTBN2, NDUFA13, ARHGEF26, ATP6V0C, FAR2, SNAP47, DOC2A, PMP2, DNAJC12, BMERB1, POP7, SIN3B, OAZ1, TMSB10, OXR1, EBNA1BP2, BRSK2, SGK1, SALL1, CPNE7, QTGAL, GLT1D1, TCERG1L, DNAJC6, IFT88, DNM1, GPX4, RAB3B, B4GALT6, PRRT1, PKM, COX6B1, CYP20A1, FSTL1, NECAB1, ARF3, DPY30, LCLAT1, WWTR1, DCBLD1, NEUROD6, CBFB, SPTLC2, CHD4, SLC31A2, CA11, ACACB, CHD7, HINT1, ACTL6B, RFX2, WDR74, IER2, GLS2, C1QTNF6, AGK, CDC26, LMO4, ORAI3, MRPS23, SOD1, MKRN3, SNRNP25, CRTAP, TMEM123, PRMT8, SCN2A, PRKCH, AHNAK, AEBP1, HBP1, MECR, ID3, USP11, KIFC2, MICU3, LEF1, DYNLT3, RAB3A, TNFRSF1A, GPR22, SIDT1, MAGEE1, CASC3, DDR2, POU3F2, CYB561, ZNF217, FHL2, EID2, VSNL1, STMN2, VEZF1, SLC22A5, SRP19, ACKR3, UBQLN1, GPSM2, MPV17, MPP1, AP3B2, PLPP3, TFCP2L1, CP, KRCC1, BRINP2, COX7B, MKKS, RBFOX1, CAPS, SPAG9, ADCK2, DLEC1, BYSL, CDC123, NAGPA, SNAP25, LIFR, THY1, KARS1, RALGDS, RETREG2, LDHA, RNF24, ECM2, LAMTOR2, PFKM, ANO6, SLC41A3, WDR49, PFN2, SLC9A6, MYO16, TGFBR3, AP3M2, TCEAL2, GAB1, CYP46A1, CSRNP2, MAP1S, FBXO11, FAHD1, STAG1, CLMN, FNBP1, SLC16A9, FNDC4, KCMF1, APOO, ACOT7, CAPRIN2, CNKSR2, NKIRAS1, GPD1L, CHRAC1, ACTR1A, COPG1, RGS6, TBCC, ABCG4, ENTPD2, CACNB1, FAM216A, HSP90AB1, TRIM36, GTF2F1, TUBG2, PNMA1, AHCYL1, SVOP, CABP1, BNIP2, ARHGAP17, SOX9, SLC25A4, SSPN, PLD3, RNMT, CHAC1, STK32C, RBP4, LSM4, PRSS3, RAB15, STK33, COG6, LINGO2, OPCML, HK1, DPYSL3, SMAD5, UBE2N, LAMP5, TPRG1L, NUDT2, TAF15, CPQ, TCEANC2, SYT3, CLTB, DGKZ, OSBPL9, ANXA6, MRPS18A, UBE2T, DOCK10, PDCD2L, ICAM5, PLXNB1, BOLA3, SCN3B, CD44, ARL9, PTDSS1, PTHLH, MLC1, FAM107B, CYP4X1, TSPYL2, GABBR2, WARS1, MRM3, ELAVL4, POLR3A, SDC4, ELOB, GTF3A, TRAF3IP2, BCAS2, GOT2, MAP3K20, NDUFA12, SNU13, ARL6, SLC17A7, ATP5PF, REEP1, UQCRC1, GRAMD2B, MCOLN1, TSPAN5, BCAS3, ITGB5, ZCCHC17, RNF123, FDX2, CCDC124, SYNC, NTRK3, RBM4B, LTBP1, SLIRP, COPS8, EFHD1, MORN4, PSMD8, MAPK11, MIF, STK3, SORBS1, ZC3HAV1, HAGH, NELL1, ADGRL1, CEP104, DCTN3, AP3S1, CEP350, GAP43, CA10, EIF2S1, TUBA4A, ZNF512B, STAG2, GALNT15, MSRA, OTUB1, SLC35D2, TGIF2, DNALI1, UTRN, PREP, IFI16, ATP2B3, CMTM3, GPRC5B, DLK2, TOMM70, MAN2A1, TAGLN3, CYP8B1, NICN1, MRPS35, ZNF83, RIC8A, FBXL15, GDAP1L1, SATB1, SFRP1, CAMKK2, SLC4A3, C1orf216, SMC5, C1orf87, FAM174B, EDF1, DENND5A, NT5C3B, ADAM23, SOSTDC1, GCAT, ARPC5L, CALCOCO2, AGO3, NOTCH1, CRB2, CPLX2, C12orf43, RGS7, VIM, CIAO1, ALG9, SRD5A1, MON1A, MRPL37, OLFM1, NAV2, EIF4H, UCHL1, HABP4, RTN1, CNOT7, FAM167A, TBPL1, TSPAN13, MAP4K5, PIP4K2C, SYT5, PPP3R1, HOMER3, SMAD1, DACH2, SDR16C5, TUT7, ZSCAN29, TRIM9, UNC5D, DMAC2, KCNC1, TMEM35A, VPS4A, BAZ1A, PARP14, NAA38, ZZEF1, LAMA2, MTUS1, PGAM1, DTX3L, CKAP5, TPGS2, DPP6, HCN1, COX7A2, LRRC4, CORO1A, RGS7BP, IP6K1, MYL6B, CDC37, GABRA4, PON2, RITA1, P4HTM, CREG2, FAM111A, PLP1, LRPAP1, PACSIN1, SCN8A, PDE2A, FBXL2, LY6E, KMT2C, IFNLR1, SCG5, GFRA2, PCYOX1L, SUPT4H1, SPRYD3, EMC9, SUSD4, DPY19L2, MRTO4, PANK4, FADS2, STUB1, FBXW7, PARP4, PCF11, DEPDC7, ANGPT1, ANLN, NECAB3, CFAP126, PTPRR, MRPL36, CGREF1, SNRPD2, PHACTR4, SH3GL2, NAP1L2, PTPRN, HSPB8, TXNIP, STXBP1, PLEKHG1, GABRD, SMAP2, CLSTN1, OPTN, FSD1, DPY19L4, DDX10, PRC1, ATP6V1E1, CISD1, LCMT1, DNAJA2, PLCE1, PLAAT4, RUSF1, PPFIA3, CHAF1B, NEK7, CNTNAP1, SNCB, CORO2A, ITGB8, PDHB, RAP1GDS1, S100B, EIF3K, ISCU, WDR54, NEFL, LRRTM1, RIT2, BEGAIN, PITPNA, L1CAM, CDIPT, METTL9, BBX, EPS8, TSC22D4, SPATS2, UBLCP1, MCM7, PLXDC2, PINK1, MAP1B, RPP40, SUB1, MYCBP2, ABCA8, SYP, ATP5MK, LDOC1, PBXIP1, MAEL, NRSN1, PEX19, ZCCHC24, ANP32B, DDN, NRXN3, RDX, TUBB4B, ZFP69B, BCOR, TNC, TXN, SMAP1, FHOD3, ENAH, DZIP3, LRIG3, NDUFB11, SYNGR3, TYRO3, PPFIA4, RUNDC3A, DBNDD1, MAPRE1, PSMD1, IQSEC2, ZNF329, HTR2A, ATP6V1A, PSMA5, CHRNB2, PIP5K1C, SYPL1, ZFP36L1, PRICKLE1, SYN1, CMAS, RNF39, LDLRAP1, ITFG1, FBXO16, MXI1, CARTPT, SPHKAP, CHD1, RPL15, GNA13, RBM17, ZNF438, RDH12, FXYD7, VPS33B, ATP5MF, UTP4, SLC60A1, SPAG4, SLC12A5, KLHL42, ADGRA3, ITPKA, ANAPC13, LINGO1, CFLAR, VSTM2L, CPT1C, RNF19A, CAP2, CHRM1, AMT, COXFA4, MAST1, DOCK3, ATP1A1, PAM, UQCRQ, ANTKMT, INKA2, IARS1, NARF, RPS6, NDUFAF1, SWT1, PNMA8A, EMP1, NIBAN2, LRFN5, GNRH1, GABRA1, LDB2, KCNV1, KCNJ6, ANKRD39, CTBP1, SERPINI1, NEGR1, MRPL15, SYT13, ZNF462, HYLS1, TMEM144, PJA1, SPTBN4, PRDX6, HSPA13, PPP2CA, HPRT1, RFX4, KIFAP3, PEX11B, NPDC1, DBI, GABRB2, FIBP, NAP1L5, PI4KA, ATP5IF1, CA2, ATP6V0D1, PELI2, TNS3, SH3BGRL2, ASNS, VCAN, RNF128, ZNF385B, UBE2D2, ARMCX5, ATP6V0E2, BABAM2, CACNA1B, NOTCH2, RIPOR3, ICA1, PTPRN2, MAP1LC3A, PRKD3, PLPP7, CYC1, DYNLT1, TOP6BL, TRIOBP, KCNH3, ARHGEF9, VDAC1, FXYD6, GLTP, POLB, ERMN, RAB31, UBL7, PFDN4, ATP1A3, BMI1, RAB6B, PTPN3, OSTF1, SMARCC1, DUSP2, MSN, FGF12, ZBTB5, NAPA, BCAR3, FOXO1, LARP7, IMP4, OLA1, PPIH, TJAP1, TOLLIP, USP40, MRPL14, ELOVL4, CUEDC1, SERPINF1, LIN7B, HIP1R, DAAM2, AP2S1, FIG4, TNFAIP3, ACTR10, ANXA1, H2AC6, DICER1, MYO5A, NQO2, EXTL1, POLR2K, WASF2, IDH3B, COX7A1, CS, APLNR, MAP6, ANTXR1, AP4S1, XK, TBX10, F12, NSG2, CHID1, COQ3, ERI3, NDUFA7, MRPL17, ZEB2, CFL1, SRPRA, MAP4K4, GHITM, IFI44L, NDUFA8, SGPL1, LRRC2, WDR46, FNTA, RNF130, EPHA4, FHL5, MICAL2, TBL1X, SLC25A6, GSKIP, ASB14, SKP1, COPS3, MATN2, PODXL2, DUSP26, CHST6, XKR4, UQCRC2, B4GALNT1, HARS1, FYN, PRR3, SLC6A9, NFKB1, PITPNC1, SOWAHC, RNF111, GDAP1, TERF2IP, PTGES2, CCDC92, TMTC2, NRGN, MAPRE3, LRRC73, LATS2, UFC1, AGAP2, GFAP, C1QTNF4, ZNF678, HACE1, ALKBH6, LY6H, PAK1, TMEM69, S100A10, ABHD14A, FARSA, ERBIN, SSTR1, ATP5MJ, GSTA4, PTTG1IP, TARBP1, OPN3, ATP6V0B, SNCA, NME7, NRSN2, NRG3, TSPAN6, SNAP91, RUSC1, RHOU, SYT4, TRIM59, ATP1B1, TLN2, C21orf91, PNISR, YAP1, ENPP5, MEA1, CACNA1D, NDUFA9, DTNA, TTC9B, CRYM, USE1, EFCAB14, TJP2, NRN1, MAP7D2, LANCL2, SLC39A11, TRAM1, MBOAT7, ARRDC4, CAMK1G, DHCR24, RABAC1, ATP6V1G2, GRPEL1, AP2A2, NDUFAF2, MYO5C, TNNT1, TCF25, PRRX1, SEMA4F, TNFAIP6, MSRB3, KCNAB2, KIF13B, ANKRD40, CD2BP2, RIPOR1, C19orf12, LNX1, GFUS, MEF2C, GRIN1, ACER3, NDUFB5, ELF2, MCAT, LIMA1, CTPS1, TIMM23, HSPA2, TRIM38, CHGB, GPI, SV2B, NDFIP1, POLDIP2, PREX1, MVB12A, MICU1, CBLN4, OSBPL11, EFNA1, NISCH, RUVBL2, SLC25A11, PARP8, SEH1L, SLITRK1, PPM1E, PLSCR4, PI4K2B, IQGAP1, LRRC75A, MAL2, ENDOG, SUCLA2, CNNM3, SCO2, PSD2, NEO1, IGFBP5, CNTRL, LDLRAD3, RAC1, PSMB4, FOXN2, YPEL5, LRRC47, ZNF184, NHLRC2, KCNJ9, MYOF, CALY, TMEM97, CEP170B, C6orf136, RAB3C, SEZ6L2, ANKRD13A, GPRASP2, RPL26L1, CHN1, MRPS24, ATP6V1F, TSPYL4, SPCS1, ATP5MC1, ATP13A2, SLC35F3, SNX10, FABP3, ALDOA, RPS3, ATRNL1, ALAS1, PSMB3, POR, TRMT10C, MLIP, ADAM11, RNASE4, SLC39A10, MEGF10, FGF9, SPATA7, CDK5, IDH3G, GLG1, QPCT, VCPIP1, HTT, SV2A, WASF1, SERPINI2, SASH1, WDR47, TCEAL3, RYBP
